Paper: PMC8879425
Source: Rummagene, which extracts columns of genes from supplementary tables. Genes are given as human symbols even where the study used another organism, and not in the table's order.

Column: ijms-23-02058.nxml--Gene_Name
Caption: Table 8 and **Table 9**  Cancer Related proteins exclusive to R-GBM and their role in cancer diseaseAKT2PURALMNARBMXYBOX1SH3G1HXK1AKA12HSP72NEDD8CFHR1RAC1SRSF3PA1B2DYL1B2MG
Genes (9): LMNA, AKT2, SRSF3, NEDD8, HK1, RBMX, CFHR1, PURA, RAC1
